Paper: PMC6878940
Gene lists read by software from the paper's tables and supplementary files (Rummagene). Names were converted to human gene symbols, whatever the organism studied; row order is not kept.

Column: Table_1.XLSX-Table_S1-Table_S1_Genes_significantly_regulated_by_IFN-λ3_M-CSF
Caption: paired analysis of transformed gene counts (Log 2) between untreated and IFN-λ3 treated Mϕs (**Tables S1, S2**)  Click here for additional data file
Genes (2286): ANTKMT, TLR8, ZNF350, BRD2, SMAD3, DYNLT1, FGR, ALDH1B1, BACE2, RPS6KC1, NHERF1, SELL, MELK, AFAP1L1, SLC1A3, CCL22, MUSTN1, BCL2L11, REV3L, NMI, CDK14, ZNF25, RASGEF1B, DGKZ, TK1, BNIP3L, SNRK, GPKOW, SMARCA5, MRPS34, RAD51, EGFL7, TMEM35B, TUBA1C, IGF1, DYSF, SLC6A7, AHCYL1, PAICS, SGK1, TSPAN13, C3orf38, LONP1, TNFAIP6, ADRM1, SELENOH, CD2AP, EHD3, UACA, OBSL1, LHFPL2, ZNF561, GTPBP1, FBL, RPL31, CDC20, RFX5, ABLIM3, PNRC2, CDH23, DPP3, RNF31, IFNLR1, MARCKS, MEI1, TRIM21, LMNB2, ZKSCAN4, NADK, KLK4, TNFSF14, CSRNP1, RPL18, TMPRSS13, THOP1, SLC35A5, FCHO1, JUP, RUNX1, NFATC2IP, PATJ, MTMR2, CARMIL1, BLTP3A, RSPO4, CRYZ, CNOT2, PEX26, CYP2U1, ZKSCAN8, GOT2, MCM10, IFT74, ATP9A, IFIH1, PANK2, KLF11, CCR7, CHAC1, SERPINB7, MAP2K3, POLR2L, SERPINB1, SLC45A3, CIRSR, RGS20, NEDD9, GBE1, FH, ADAM19, MAP1A, ISCU, C1orf226, CHST2, CH25H, IL12RB1, PARP8, KLHL13, PHOSPHO1, DRAXIN, RUSC2, CEP162, SP110, LRRC37B, LASP1, MYH10, FAM174C, GADD45B, ZNF766, SETDB2, BMPR2, FKBP9, SCD, KANK3, ST3GAL5, SLC38A5, POU2F1, ZNF224, CCR5, CD244, PRADC1, MAD2L1, SCFD2, CHTF18, CYGB, APOL1, HMG20B, NDUFAF8, SSBP4, HAGHL, NCSTN, ZBP1, MIER1, SERPING1, PARP14, SEPSECS, STAG3, PGM1, USP11, TIMP3, RAC2, ZNF618, PARP10, ADORA3, UBA3, RBSN, RASAL1, E2F1, ATXN7L1, CD80, PRKCA, ADCY1, TMCC2, C1S, TMEM268, OSBP2, OSTC, MTHFD1, RPLP1, INF2, CLU, PIGH, ARHGDIB, UBE2D1, XRCC3, SACK1H, MYC, NPDC1, PPM1K, MAP7, TMED3, PLEK, HES4, VEGFA, PAFAH2, EPSTI1, ERBIN, B2M, TCN2, LY6E, DARS2, CHST15, SLC17A9, PRKAR1B, DUSP23, SCIMP, COPRS, RUBCN, LAT, FRRS1, PPFIBP2, TPD52L1, BAHCC1, CCL8, ITGAL, ZMYM4, NDUFB8, SLC22A16, SULT1C2, PEMT, ARRDC2, ANO5, ARHGEF17, RPL37A, DIRAS1, HGF, PCDHGC3, TNFSF15, GADD45A, PYCR1, AFF3, NBN, C1orf115, RBM22, FBXO6, MRPL52, IFRD2, NICN1, CD86, IFI27L2, NFE2L2, TMEM106C, ATP8B4, PSPH, RTP4, ELK4, HLA-DMA, TM4SF1, IGSF10, AIFM2, PSMD8, CCDC28A, ANKS6, SLC4A8, LETM1, SNW1, SH3RF2, CCDC167, LCP1, C19orf38, DRAP1, SMAP2, MFSD6, DCHS1, TRIM6, IRAK4, HLA-A, OTOF, RPS25, GBP1, POGLUT1, ZNF182, ZNF33A, ERO1B, RAI14, UBP1, ITSN1, PARVA, ITGAM, RPGRIP1, LAMTOR2, R3HDM1, RBM43, HLA-C, CIROZ, MASTL, GTF2B, MTARC1, DAPP1, ARHGEF39, LRRC75B, KCNMB4, PDE3B, C1QA, OSBPL1A, TRANK1, KLF6, STAT2, FAS, SLC30A3, TPCN2, MLPH, PRXL2B, INCENP, F3, GAS6, LAMP2, APOBEC3G, YARS1, RPL10A, KANSL1L, TYMP, RIPK1, PPP1R14B, TNFAIP8, RPS21, DUSP1, PHB1, MPG, OSBPL3, HERC6, KLHDC1, AASS, VCPIP1, FN1, TNS2, TNFRSF10D, GM2A, BACH1, ZNRF2, TTC21A, TMEM37, MUC1, DDB2, MOSPD1, LARP7, CHRD, CSF1, TMEM141, RPS3, PERP, SLC28A3, PLCB1, NEK8, CCP110, TNFRSF21, NTSR1, LSM4, LETMD1, TOMM6, SLC2A1, CFB, CD300C, MEFV, PARP6, ABCE1, ITM2B, SERINC2, UVRAG, NRGN, ABRAXAS1, EHF, ATP6V1D, CASP4, CALCOCO2, TNFRSF12A, SEMA4D, RAMP1, ACOT9, DIXDC1, PECAM1, GJB2, NSMF, BCL2L13, NDUFB9, RNASE6, ATP13A1, FCN1, MYO6, CTSO, NSD2, TRMT1, KALRN, FAM89A, CHCHD2, DENND2B, DCP1A, RNF130, IRF1, GUF1, NES, ZNF331, IMMP1L, ZHX1, DHRS3, ATP5MG, DHCR7, ATF3, CRBN, SPATA7, RPS28, NUP210, IQGAP3, BOLA3, FCMR, ZNF652, SKA3, SAPCD2, CHAF1A, CDCA7, TMEM51, RAB3IL1, ARSB, SGF29, SSBP3, ELF1, FAM111B, MOV10, H1-2, RPS15, CXXC5, RGS10, SLFN12, E2F8, ZBTB41, ABCC2, TMEM256, CD4, SLC31A2, IL1B, WEE1, AK4, CNIH3, AURKB, MMP1, HSPD1, NAIP, ACTN1, RNASEH2B, PODXL, TRMT1L, UQCRQ, ZC3H6, MAT2B, CITED4, PRKCE, ANKRD44, TOP6BL, RNASET2, HSPA9, DUSP14, TMEM43, HLA-E, MFSD12, STAT5A, CSTB, IRF2, SLC35A2, RPS18, SEC13, SLC66A1, BAG3, RNF213, FCGR2A, BCKDK, AKAP5, HSPA6, MIF, CD163L1, ENO2, SLC38A1, TAP2, ETNK2, GLS, TCIRG1, TM9SF1, HDDC2, DYRK4, FDPS, PBK, SELENON, RBCK1, CCNYL1, SSB, ELOVL6, TLE4, SAMD9L, WWC1, CCDC85C, IL16, TP53INP1, SP140L, IFI44L, CPVL, TTLL12, CXCR1, ATPAF2, EPS8L2, HLA-DMB, VCAN, TRABD, RPS8, MAML1, ABHD3, TACSTD2, EPB41L4A, KRT79, MICB, BAZ1A, MREG, SIGLEC14, PGP, MDGA1, MPP1, DNM1, SP100, IL15RA, GIMAP7, TRAPPC2L, BST2, SAMD4A, LFNG, EVI2A, SHFL, NCLN, MKI67, ZBTB34, KCNN4, ISG20, HSD17B11, TNFSF10, MICAL3, ABI3, RHOBTB2, ZNG1B, XRN1, THBS1, JAK2, SLC46A3, GINM1, TLR7, HMG20A, GET1, SLC7A1, CRACD, CCR1, MYO1D, MSR1, DPF2, EXOSC4, NVL, CEPT1, RPS6, TECR, OGFRL1, SLC35A1, ALOX5AP, MTHFD1L, MDK, MAX, SFRP4, TMEM123, CRACDL, SLC25A28, CPE, CYCS, ELOC, ZNF711, ZNF217, KAT2B, CDCA3, MRPL53, MTSS2, SPC24, DHX58, ITPRIPL1, TOLLIP, BHLHE40, NMRK2, CCNL1, MSL3, SLC39A4, TDRD7, MZT2A, PTAFR, GRIN2D, MRPS15, AHRR, STT3B, PSMG4, PLSCR1, SLC25A29, FANCE, FBXO11, USP37, TCF19, NME2, ARK2N, TUBG1, PIK3R6, RAPGEF2, APOL3, SORBS1, ADAMDEC1, DDX60L, IFI16, MCTP2, FGD5, RPL17, NUP160, DCLK2, CDK5, RAN, AIDA, TUBA8, LRRC75A, CA12, TLR3, ACO2, FGFRL1, LGALS3BP, FKBP1A, NEK3, ZNF175, RTN4R, ABCG2, CUEDC1, LGALS2, ARHGEF28, SMARCD3, IGFN1, CAMK2B, RAB40C, CD109, SLC18B1, CHAF1B, FGD2, CALHM1, RPL18A, LGALS9, NDRG4, POLQ, SPRING1, GOT1, PPARG, NME4, BTN3A2, IRF7, SENP2, C3orf62, LAP3, SLC25A3, MARS2, TIPE1, HEXD, PCLAF, RPL3, PSMB8, ARHGEF11, CD200R1, AIM2, POLD3, AAK1, PLIN4, COL27A1, PHF1, ATP5MJ, MLKL, MYADM, MAPRE2, HSPA1A, HEXB, IFI6, CCND2, HPGD, TDRD9, VAV3, MLLT11, IGSF3, ABHD17A, RHOT1, ACACA, SLC66A3, GCH1, RBM34, FYN, ADISSP, INPP5D, WASHC4, EPHB2, PHLDB3, FOCAD, HTRA4, CCDC86, NICOL1, MVB12B, TLR5, SPRY1, PAX8, CCND1, PRKDC, COL7A1, MAPK12, FDX1, DMXL1, RAP1GDS1, RHOF, MTLN, CDK17, RCBTB2, TMEM50A, PFN1, ZC3HAV1, ZCCHC2, ARFGEF3, MRPL33, CHMP5, CHD1L, NDUFS8, SPINT1, ISM1, MYL6, AK1, SGO1, RAD54L, DSTN, CEP20, KIF21A, G0S2, CHKB, SP3, FRMD3, AKR7A2, RESF1, ATP5ME, GPX1, SLC33A2, BCAT1, DYNC1LI2, NOS1AP, OCSTAMP, PRCP, TASL, SSBP2, KREMEN1, COL4A2, CTBS, IL27, CNP, UCP2, FABP3, EGR1, DYNLT2B, SCPEP1, C1R, POLD2, MDH2, CCND3, VPS45, SLC44A2, TONSL, APOBEC3A, IFITM2, ACOX2, GCSAM, A1BG, IFITM1, SLC39A13, RETREG1, PSTPIP1, ZNF404, ALCAM, RTL5, STEAP1, HILPDA, ACAA2, SNTB2, OLR1, DUSP16, LRATD2, PPARD, PROCA1, SIGLEC1, CASP10, TMEM253, CPNE8, TXNL4A, RPTOR, ZNF366, TRIP4, ST6GALNAC4, MYBL2, H1-0, FAXDC2, CENPM, LDHB, GLCE, NREP, KIF14, LGALSL, POMK, TYRO3, H2AX, HTR2B, AMZ2, XYLB, CDKN1B, ERCC6L, JMJD1C, PDGFRA, H2AZ1, LAMB2, S100A16, LRPAP1, TREM2, PRC1, NLRP3, RIC1, BRCA2, PIEZO1, ABCB4, RASL11A, CSTF2T, AGRN, CHD7, DNAJB4, NDFIP2, TOMM5, CCL3, PHF3, SLC25A39, IL1R1, RBM38, VARS1, RPS12, PSME2, PPP2R1A, ATP10D, GIPC3, VCL, NT5C3A, SHB, ARAP3, STRIP2, CHD6, BLVRA, SPATS2L, CIAO1, DCSTAMP, IL10RA, SLU7, BZW1, BAD, MKRN1, NRIP3, RYR1, MAP3K1, TRIM25, PAN3, JUNB, SYF2, GJA5, NDRG1, MOB3C, CLK1, FAM135B, RHOC, ENOPH1, NR1D2, CNRIP1, DNPEP, NDUFS1, PPBP, POLE4, BCAT2, ANKFY1, MICALL1, RPS6KA1, LGALS12, FYB1, CSPG4, GCNT2, COX7B, VIPR1, PSMB9, ZNF641, MRGPRF, ARMCX1, IFI44, USPL1, EEF1E1, NAPA, L3MBTL3, CARS2, C2, CENPV, TRIM9, BCL7C, KLF3, LDHA, ZMYND15, PIWIL4, NFIL3, EVI2B, ZNF45, COBLL1, ASB2, SDC3, LAPTM4B, ARHGAP27, MCM5, CCNA2, PELO, TRIP13, EHD2, FANCI, PPP1R37, GFOD1, LIMCH1, ABI2, ELK1, SASH1, COX7C, HINT1, MYL9, ARPC1B, EPHX1, MICAL2, SLIT1, PGK1, FAT1, C1orf122, PARVB, RGS16, USF1, SH2D3C, NADK2, MYH9, MYD88, SELENOP, STEAP3, VAMP5, FAIM, PLS1, TIMP1, ADRB2, FAAP20, LRRK2, FHL1, LAG3, CNOT12, GPD1, PRKAR2A, QPCT, DDX24, FASN, ANKRD13A, LAMB1, SNX6, RNF144A, RNF144B, FLNA, GPR180, ALPK3, SDC1, DNASE2B, PIGU, SPOCD1, INSM1, STARD8, HPS4, STOM, PHC3, PKMYT1, TBC1D10C, HINT3, IL10, RELT, SLC38A12, CDS2, GINS2, CEP70, CERK, RASGRP1, LDLRAP1, ZNF354C, TUT7, FASTK, PARP9, HIC2, SMARCA4, ZBTB47, KLHL41, KCNA3, TMEM14A, TBCD, KLHDC7B, TOR1AIP1, YIF1A, MAD2L2, NMNAT1, FGL2, USP2, MME, GAB3, VKORC1L1, CREG1, SLAMF9, BIRC2, NAGK, ANK2, CDC37, SEZ6L2, RHBDF1, DPYSL2, PIK3R1, CIMAP1B, TRPS1, RICTOR, CMTR1, RAB12, MFSD2A, SSH1, HPSE, BICDL1, TUFM, NOD1, ATPSCKMT, ITPA, SP140, NDUFB3, REC8, MRPL51, ITGB7, MTCL1, ACOT4, DCDC2, SAP30L, STAT1, RNF8, CYP19A1, ATAD2, C8G, ANKRA2, MND1, DRC12, ATP5PB, CXCL10, PDLIM7, CFAP61, GGT1, TREX1, DVL1, KIF22, CARD8, FNBP1L, GALNT12, SHCBP1, OAS3, SLC35E1, VASP, USP15, TNFSF13B, PPP5C, DTD1, COL22A1, GIMAP2, CENPO, ASB1, CCNB2, AGPS, ZNF107, CREBRF, SLC9D1, KIAA1958, MSI2, SYT11, RASGRF1, KLHL32, XPNPEP2, TIMM10, PCM1, ST8SIA4, GPR82, NT5C, PCDH12, ALOX5, FRMPD2, SATB1, TRIM2, ADAR, HECA, RFTN1, TMEM106A, ZNF598, EEF1G, CTNNBL1, CSF1R, MDM2, PRDX6, SMPDL3A, GOLGA7B, RTCB, RPL35, RBM48, GBP4, ATP6V0C, DGKG, FGD6, FERMT3, CGAS, NACC1, BBS12, SDSL, EDN1, PSMD2, FLVCR2, SPOP, BIRC5, RFLNB, SH3BP2, KCNQ5, TEAD3, FCGR2C, MNDA, TMEM150B, CILK1, PHACTR2, PLB1, IDO1, RPS2, SCARB2, MLST8, GBP5, CLSPN, TXK, ARHGDIA, UQCRH, TRIM56, RASSF3, RNF135, LINGO1, LRP3, BLZF1, PPM1D, HYAL1, C8orf33, KDM5A, EPRS1, IGF2BP2, MCL1, IFIT5, FAM20B, ITPRIP, ZNF687, C2CD5, CLSTN3, PEA15, ISOC2, HMOX1, OFD1, RAP2B, MGAT3, LIMK1, ADD2, MRPL24, LYSMD2, EEF1B2, REEP1, GBP3, TSPAN33, UNC93B1, EIF4EBP1, RAB36, SP1, GGA2, MRPS27, TUBA4A, JDP2, PITHD1, COX7A2, WARS1, RIN2, PDLIM4, HLA-DRA, ERGIC1, STRBP, CFL1, SETX, LMBR1L, RETN, GP1BA, NUB1, ASPNAT, GPR65, C1QB, ACTN2, FKBP5, MMP19, TRIM5, RGCC, RND3, SLC43A1, CKAP4, TOGARAM2, EXOSC5, CARNS1, FAM43A, NLRC5, OASL, PRR5, PLAAT4, VRK2, SEC16B, NUPR1, HPGDS, TOMM40, RB1, SLC9A2, SBF1, POLR3GL, FCGR2B, CAPN3, ANXA2, FCER2, ME3, CLEC4E, MAP1S, RNF138, MALT1, WFS1, PRKD2, DRAM2, ATP10A, BUB1B, TMEM117, WWTR1, CLPB, ITGB4, NLRP12, OAS2, FARSA, CNKSR3, CDKL5, PARP12, MRPL21, USP4, FSCN1, RUVBL2, DHCR24, KIFC3, MYOM1, POGZ, OLFML3, ADGRG6, LONRF3, SLC75A1, GPR141, SLC16A10, TMEM45B, SENP7, PCARE, TUBB6, NGDN, MMP12, SHANK1, SLC9A9, ADARB1, HMGA1, PRAM1, VPS37B, TBK1, KCNE1, UBE2Z, NDUFB6, SAT1, ISG15, ATL1, GPBP1, RAPGEF3, UBA52, BCAS3, CLMP, IFIT2, N4BP1, DIRAS2, TTC14, CATSPERE, ACSS1, LTBP2, TMOD2, GTF3A, XBP1, TIPE3, TFAP2E, NEXN, PPFIBP1, ADPRS, OLFM1, TAGAP, CD274, ABHD13, CPEB3, TRIM54, ELL3, HTT, PLXDC1, WSB1, STAT3, UGGT1, CYP4V2, LMLN, TRPV6, NCS1, RPL7A, NANS, TUBA1B, AMOTL1, PATL1, TOR1B, HPS5, TMEM52, KXD1, RIT1, LIF, SLCO4A1, PPP4R3A, MMP9, ZFP36L2, NUSAP1, DOT1L, PSMD14, PTP4A1, ZBTB44, H2BC5, NDUFS7, TRAP1, AP1S1, COL8A2, PTBP2, NDUFA13, NUDT22, VPS25, MYOZ1, SYNE2, APLN, HSPA1B, BTK, MPC2, GDE1, NBPF10, FLRT2, ECE1, MYRF, KAZN, GAPDH, ST6GALNAC6, SYNGR1, CCL5, MRPL12, CAPN15, HERPUD2, ADAM12, RPL27A, CHI3L1, CALML4, LRP5, C11orf21, CMKLR1, TAGLN2, AMZ1, TIE1, NPAS2, CHCHD10, MGAT4B, DBN1, IL24, TMX1, TPI1, NME1, CDC123, JAKMIP2, MSRB1, MIF4GD, SIGLEC7, TENT2, FAAH, UBE2M, FXYD6, NDUFS6, PDS5B, TMEM91, FAM13A, HEG1, RPL8, ABTB2, PLK2, SLC25A45, SNX11, UBA7, CAPN11, CCL4, SIDT2, S100A9, ENO1, ADCY7, ZWINT, CASP3, CBR1, SUPT20H, PHPT1, COX8A, LRCH1, ADRA2B, DCTN4, PEAR1, TLE1, FOXN2, MRAS, MCM2, FLI1, ZMYM1, ECI1, CASP1, GOLM1, KIF2C, APBB2, IER5, NEURL3, CASP8, PPP1R13B, LRFN4, SLC7A5, ANXA4, TXNIP, IFIT1, C1GALT1, RAP1GAP, BCL7A, SPRED2, SPC25, SIPA1L1, LAYN, ITPRIPL2, ABCD4, LCP2, MRPS16, SCG5, IFI30, STK39, CARD16, COL4A1, LMBRD1, PANX1, CEBPD, DOCK8, CSRP2, RPL37, RINL, BAZ2B, CES1, CASP7, PIK3C2B, SAV1, PPWD1, UBE2L6, STXBP1, NLRP1, ALG8, LCNL1, SPAG5, PLAU, CSTA, EFNB1, TRAFD1, FCHSD2, LAGE3, CARD6, HDX, MCOLN2, KIF20A, SAMD9, GRIN3A, NDUFS5, HYOU1, ACTB, MCM4, TP73, DUSP2, METTL14, EPB41L1, UBE4B, CYLD, CD52, WDR48, PRKCB, USP25, IFIT3, DNAJC10, FFAR4, MFSD1, TBL1X, CRTAP, CEP170B, DTX4, RIGI, DMTF1, HERC5, CCDC102B, TSPO, ARHGAP21, MID2, TNK2, HLA-G, ETV7, HSPG2, EEF2, FMR1, STX17, HELZ2, INTS12, ACTA2, EPHB3, RPL4, FUCA1, CD276, CCDC32, ABCB9, MTFR2, RAD9A, CPD, SCLT1, KIF4A, NIPAL4, GNG7, ABLIM1, PHF11, NT5M, SHOX2, ATP13A3, LAMTOR5, PRICKLE1, RPS6KL1, MGST1, PRXL2C, MRPL34, SH3BP5, PDGFRL, RPA3, CEP120, SLC1A5, MX2, MTCL2, FA2H, PROS1, PTPRO, IER3, SLC35E4, BTN3A1, WDR83, RO60, GIMAP6, NLK, METRNL, UCK2, MAPK13, KCNJ1, IRF9, KIAA1671, PSD3, ACE, ERAP2, ANAPC15, MRTO4, SPPL2A, GLRX3, FEN1, H2AC6, ZNF714, TMEM255A, TMEM140, ZNF219, BTG1, KIF23, PLEKHA2, RPSA, GALNT6, SYTL1, FIS1, TBX21, PARP11, ITGA6, POLI, NCF1, FBXO8, NR3C1, DNPH1, WWP1, BATF2, CHIT1, STAP1, PCGF5, ADCY8, CWF19L2, BLNK, RSAD2, WDR62, NEFH, JPH4, PKN2, ATP5MC3, ZNF230, TRIM69, KCP, UBAC2, BTN3A3, TRIM22, APOBEC3C, ZCCHC8, ALDH5A1, SPTBN2, SCO2, TIPARP, HSH2D, GAREM1, DEDD, PTPRC, ZNF3, C6orf62, MIA3, GPR153, RPLP2, INTS6L, TFRC, GNGT2, SEMA7A, FBXO38, ELL2, AUNIP, SECTM1, GPI, OSBPL5, COL5A3, SRM, GSDMA, PKD1L1, IARS1, TRIM14, VDAC1, PLD4, FARSB, COLQ, OTUD1, ETV6, LPAR2, EVC, ABCC5, ZMYM6, NCAPH, PPDPF, SMCHD1, PLAUR, RPS5, OLIG2, PML, IQGAP2, EBAG9, ZNFX1, HLA-DRB1, ARRDC4, ZNRF1, SYNJ1, CDC6, FOXM1, MID1IP1, GTF2E2, SPN, INTS1, MAP3K2, ANKRD11, ATAD3B, MDH1, FLYWCH2, SLC6A12, RAB27A, TYMS, NCKAP1, RGS1, CCDC124, C5, CRIP1, AP3D1, PHLDA3, GMPR, CNOT6L, SH3BGRL3, MTCH2, APBB1, IGFLR1, MRPL3, DEXI, NANOS1, VSIG10L, EREG, PTX3, HIRA, SUMF1, NFIX, TMEM151A, PNPT1, COBL, ATP6V1H, ADGRE3, AZI2, ABCG4, MARCO, FFAR2, PHKA1, USP9Y, FAM89B, ITGA3, TSPAN15, UCHL3, HBP1, HESX1, PNMA1, CD300LB, RRM2, EPOP, HLA-DPA1, PEAK1, TNFSF8, CITED2, ELOB, RPLP0, LILRA2, ADA2, KNL1, THEM4, TMA7, EIF2AK2, BMF, SLC27A2, SLC20A1, MBD2, ZBED6, USP18, XAF1, FAM8A1, WDR18, TMEM38B, PATL2, SLC9A7, H3-3B, CDK2AP2, UXT, TMEM114, TMEM229B, KDM6A, PBX2, TFEC, PRSS22, MAGED1, KCNJ15, BTN2A2, ZNF706, SLC16A3, TMEM97, ZMAT1, GATD1, SHMT2, CDCA5, ATP6V1E1, MDFIC, MECR, HSPB7, TUBB2A, PPP2R3A, MYLK, ADAT3, ADCY3, MTM1, NINL, ERP44, APOL6, IL4I1, FBP1, GPC3, RBFOX2, HES2, PRDM1, SMC6, MOAP1, APOBEC3H, PFKP, ANAPC4, LRRC8A, CYTIP, ELOVL5, COL6A3, SLC9B2, ALDH18A1, NDUFAF6, OXER1, CEBPZ, SIRT1, FEM1C, PKD1, DIAPH3, GDF15, MCRIP2, SLC2A5, MMP7, PDK1, DQX1, RSRP1, PTPMT1, TRIM26, MTMR1, RAB6B, RPL13, RAP2C, HFE, SPTLC2, NEK2, UBR7, RPS14, HLA-DRB5, RNF217, GALNS, TEX2, SRGAP2, MCM7, LGMN, YPEL2, GPER1, FURIN, SRGAP2B, H2BC12, MACROD1, SPNS1, ALPK1, SMPD1, FOS, TMEM44, STUM, MYO1A, CHSY1, B4GALT6, TAP1, TMEM156, PARP15, ADPRH, HABP4, CD79A, KCTD15, HTRA3, CDC45, TSPAN17, TET2, CMPK2, APOBEC3F, TNFAIP2, B4GALT2, WWOX, RNF19B, DEPDC1, TMEM62, ATP2B4, ACAT2, OTUB2, NAV2, RASL11B, WDFY4, RSBN1L, POT1, CCDC146, CARD14, SLC24A3, MORC3, TPGS1, STIP1, B3GNT7, SESN1, ID3, RAB24, EIF5A, GPC1, MEF2A, ATP8A1, SOS1, SPG11, GFI1, PKP4, PPP1R21, CDS1, DUSP10, MGAT4A, DOCK3, NUDT16L1, ZNF763, TRPV2, LPAR6, REV1, E2F2, NHLRC3, STAT4, ZBTB2, DLC1, PARD6B, YBX1, SLC49A4, HNRNPAB, LRP8, AGFG2, NDUFA11, DYNC2I2, CENPC, MATK, DENND5B, ZC3H12D, KIF2A, TSKU, CDKN2A, ITGB1BP1, AMDHD1, MGMT, IRF5, HELLS, TMT1A, DTX1, ANO10, CLEC7A, DDIT4, DNAJC6, PTPN7, MBTPS2, GPC4, IFITM3, KCNF1, MRPS2, STAC3, ARID5B, DNAJA1, XAB2, HACL2, SPTBN5, KANK1, PABIR3, PPP2R3C, LATS2, TRIM38, HEXA, TRMT2A, KIAA1210, STK32C, CCDC117, NCOA4, FAM76B, TUBB4B, KMO, RBM3, MS4A14, MOSPD3, PLEKHA4, CENPU, BDH1, GINS4, UPP1, MELTF, NPM3, LAMC1, BBLN, VWA1, PRLR, CADM1, FABP4, HHEX, SPTBN1, FBXO34, HMOX2, GUK1, FAABTP, DDX60, NT5DC3, CIT, KDR, IMPDH2, FPR3, BRWD3, NUMB, TIA1, CAMSAP1, ARHGAP25, AKAP7, ZNF266, UBXN6, PTGER2, PUS7L, EPHX4, COMMD6, MRPL4, IDH2, DTX3L, SUCNR1, RASGRP4, SEC14L2, PSME1, RNF169, MYBPH, ABCA1, CALHM2, HLA-F, RNASE1, MRPL37, SHC3, PRAG1, ATG9B, GAL, CLEC2D, KLHL24, MYLIP, AURKA, PCMTD2, PSMB6, SLFN11, NCAM1, COPS9, WIPF1, EPC2, BAZ2A, FAM81A, NIBAN2, SMU1, ZDHHC19, ACO1, EMILIN1, CCNF, TM2D2, UCHL1, LTBP3, RPL36, ZNF518A, GGT5, TMC6, MIS18BP1, FAM20C, GON7, GPAA1, PITPNM1, RPL22, MZT2B, ZNF865, ENC1, ALDH2, HEBP1, CD72, ASCL2, EME1, H2BC21, GTPBP2, C1QC, PTTG1, ATP5MC1, ZNF367, CS, MARF1, TIMM13, TMC8, SHISA5, C3AR1, AEN, IFI27, NRCAM, RGS18, ACSM5, GEM, MX1, OAS1, SLC1A7, TMEM59, C4orf33, ALK, CD151, CD81, ASF1B, GPR155, FGFR1, GPR85, DTL, MANBA, FLNB, FAM168B, C19orf53, GNB4, SIGLEC15, NCOA2, PELI1, TMEM87A, PDE7A, IL15, IL2RA, N4BP2L1, DPYSL3, ERCC1, NDUFB7, HS6ST1, COX5B, CDT1, ITIH4, CDKN3, ZEB1, SLC25A5, LY96, CLEC2B, WTAP, ASPHD1, CHI3L2, KIFC1, RPL27, UBTD1, LIPG, NCAPG2, STX11, TAPBPL, ANLN, KPNA2, AHNAK2, MS4A6A, HPCAL1, ODC1, RPL41, ARRDC3, SHANK3, MRPL49, AKAP10, BLTP1, RPS23, ENTHD1, RAB8A, IFI35, SLX9, RAB5IF, HLA-DPB1, MAPRE3, EHD1, JADE2, EBP, AHI1, CPEB1, ISYNA1, VEZF1, MDM4, NLE1, NRIP1, CEP350, SYNJ2, CCL7, ETHE1, FBLIM1, PIMREG, MMP8, ALDOA, SARDH, BABAM2, RUVBL1, PLK1, KANK4, MMP2, ACTG1, MT2A, TMEM164, SDHC, LANCL3, MYO1E, ZC3H11A, TENT5A, PAPOLG, PNP, CRABP2, ZNF75D, STIMATE, INHBA, NT5C2, CXCL9, LOXL3, CHPF, CCNB1, C21orf91, ADAM15, PCDH1, SH3RF3, UBL4A, APRT, RAB42, COL11A2, VPS39, IKZF2, HLA-B, CRLF3, IRF8, MTFP1, TUBB, TGM2, HDLBP, PNRC1, EPN2, MCOLN3, FAM124B, VLDLR, SLC11A1, ADHFE1, NDUFV1, CEP55, GSTO1, ANGPT4, DHRS11, MS4A6E, RNF126, RNF114, ITGBL1, APOBEC3D, NT5DC2, GBP2, ZNF462, ERMP1, ATP5F1D, LAMP3, AARS1, WDR1, FGD3, ASAP2, GRK6, RAB9A, AFDN, NUDT7, ATXN7, UHRF1, GPAT2, PRDX2, NOP14, FAM131B, PSMA7, SGMS1, MEF2C, PHACTR4, AURKAIP1, XPO6, NACC2, TACC2, GIMAP4, AXL, TM4SF19, ABCB8, ATP5F1E, CTTN, CYP27B1, GALK1, MXD1, TLR4, SEC61B, SCAND1, ZNF449, ZDHHC8, NCOA7, RPS19BP1, CD47, MCM6, PLCD1, DHRS9, SHPK, CD180, BCL11A, UBE2C, DTYMK, LY86, ESCO2, AOAH, PCK2, DCLRE1C, RBM7, TREML2, HSD17B12, ZNF700, UQCR11, RAI1

Column: Table_1.XLSX-Table_S4-Table_S4_Transcription_factor_enrichment_following_interferon_lambda_treatment
Caption: paired analysis of transformed gene counts (Log 2) between untreated and IFN-λ3 treated Mϕs (**Tables S1, S2**)  Click here for additional data file
Genes (234): FOXO1, RFX5, SOX17, KLF17, STAT5A, ETV2, BARX1, E2F2, IRF3, NFYC, SRF, ERG, ELF4, PROX1, ATOH1, IRF1, SNAI2, E2F5, VEZF1, STOX1, SNAI1, SP4, POU2F2, CREB1, TRPS1, NFYA, JUN, SOX2, RB1CC1, NR3C1, MYOD1, ZNF202, FOXP1, E4F1, E2F6, PAX7, HBP1, GTF2B, LHX2, EGR1, CUX1, ONECUT1, KLF6, USF1, TBX5, MEF2D, E2F8, NRF1, HSF1, RXRA, NFYB, PBX1, HINFP, RARA, ZBTB14, RFX1, NR4A2, NR2C2, HEY1, MLX, PAX6, GCM1, E2F3, NKX2-1, ELF1, NR4A1, USF2, ETV1, TWIST1, FOXD3, VDR, HOXA9, TCF4, IRF8, RORA, SOX9, TBX2, CNBP, STAT2, SPI1, SOX4, NR3C2, TFE3, TEAD1, STAT4, POU2AF1, BACH2, STAT5B, MEIS1, CREB3, CDX2, HIC1, HOXA10, FOXM1, WT1, STAT3, STAT6, TAF7, FOXO3, IRF4, IRF5, OTX2, RARG, SOX18, MYC, MYOG, IRF9, KLF13, TBX3, EGFR, MITF, NANOG, SOX3, ZNF217, NR2F1, HOXC6, CLOCK, FLI1, SP2, KLF8, FOXP2, SALL4, ZNF384, ETS1, NFIC, TAL1, CIZ1, ZIC3, PRDM5, ELF3, ZNF148, LYL1, ESRRA, GFI1, PAX5, EPAS1, KLF4, IRF2, SF1, STAT1, FOXP3, DBP, YBX3, YBX1, ZNF143, TBX21, ESRRB, KLF15, SP1, AHR, IRF7, KLF2, CITED2, RXRB, MAFG, SOX11, NR1H4, NR5A2, EBF1, GTF2I, EHF, FOXK1, SOX6, HES1, MAZ, SP3, MLXIP, GRHL2, LITAF, DMTF1, RUNX2, CTCF, HMGA2, E2F1, NPAS4, E2F7, JDP2, TAF1, ZBTB16, REST, THAP11, SMAD2, PEG3, TCF12, RFX3, NFE2L3, BACH1, PRDM16, NFIL3, ETV4, PPARA, SMAD5, BMAL1, BTG2, SPIB, ARHGAP24, ETS2, RARB, EGR3, HCFC1, KLF9, YY1, BARX2, ELF5, TBP, HIF1A, PAX8, HOXB8, KLF5, ARNT, FOXC2, ESR2, PAX4, E2F4, SPDEF, TFEB, RUNX3, ZEB1, SMAD4, ESRRG, SMAD1, PPARG, TEAD4, TFAP4, TLX1, ASH2L, SMAD3, FEZF2, ZNF395, XBP1, EBF2, TCF3, RFX6, FOXO4

Column: Table_1.XLSX-Table_S4-Unnamed_9
Caption: paired analysis of transformed gene counts (Log 2) between untreated and IFN-λ3 treated Mϕs (**Tables S1, S2**)  Click here for additional data file
Genes (64): STAT1, IRF1, PPARD, ETV6, FOS, GTF2B, SMAD3, JDP2, XBP1, GFI1, BACH1, RUNX1, PRDM1, ELF1, IRF9, ELK1, FLI1, KLF6, IRF5, STAT2, IRF8, POU2F1, SP1, FOXM1, JUNB, MYBL2, PPARG, ELK4, STAT4, MYC, YBX1, MXD1, PAX8, ATF3, VEZF1, ASCL2, E2F1, TRPS1, PTTG1, IRF7, HBP1, STAT3, STAT5A, NFE2L2, MAX, SP3, TP73, USF1, RFX5, EGR1, CEBPD, HHEX, IRF2, NFIL3, ZEB1, E2F8, DMTF1, CITED2, ZNF217, CEBPZ, EHF, NR3C1, TBX21, E2F2

Column: Table_1.XLSX-Table_S4-Unnamed_12
Caption: paired analysis of transformed gene counts (Log 2) between untreated and IFN-λ3 treated Mϕs (**Tables S1, S2**)  Click here for additional data file
Genes (228): TCF3, IRF8, CDX2, ZNF143, ESRRB, TRPS1, LYL1, NR5A2, NR3C2, RFX5, BMAL2, DMTF1, SMAD4, MYC, SMAD2, ATOH1, STAT5A, PAX6, SRF, MTF1, HSF1, NFIL3, FOXP3, AEBP1, NKX2-1, LHX2, BHLHA15, RORA, MRTFA, SP2, KLF3, MNX1, ARHGAP24, SPI1, TAF7, THAP11, CREB3, RFX1, PAX7, STAT1, MYOG, NFYA, YY1, CREB3L3, RARB, DBP, NPAS4, CTCF, OLIG1, TLX1, RFX6, KLF4, FOXD3, ZNF263, ZIC3, ELF5, HOXC6, TBX21, BACH1, ONECUT1, BARX2, MEIS1, MAZ, ESRRA, E2F6, MEF2D, NR3C1, MEF2C, LMO2, POU2F2, TAF1, CIZ1, STAT3, FOXO1, NFIC, NR1H4, YBX1, SMAD3, IRF2, ZNF652, IRF1, WT1, FOXP1, GRHL2, NFYB, E2F1, E2F8, ZBTB14, PRDM16, TBX2, ARNT, MEF2A, SOX17, EBF1, FOXC1, FOXK1, TCF12, SP1, ESR2, RUNX3, HOXB8, ZNF217, CIC, ZNF148, TFAP4, NR2F1, HOXB13, TEAD1, STAT6, SOX4, TBP, E2F7, BCL11B, IRF3, HOXC8, AHR, NANOG, BACH2, IRF5, SNAI2, LHX1, RARG, KLF8, GFI1, TAL1, PPARA, TBX5, SMAD1, FOXM1, MAFG, FOXO3, HOXB4, CLOCK, E2F2, CREB1, HIF1A, ZNF304, PPARG, SMAD5, NR1I2, MYOD1, ETV4, ZEB1, HEY1, FOXP2, NR2C2, HES1, RARA, ZKSCAN3, USF1, SNAI1, ZBTB16, RUNX2, SALL4, E2F4, TEAD4, SATB1, BATF, SP4, YBX3, THAP1, REST, SP3, HLF, IRF9, TWIST1, NR4A1, PBX1, PAX5, VEZF1, HCFC1, KLF5, MYEF2, EPAS1, MITF, GFI1B, VDR, GTF2B, FLI1, HOXA10, KLF15, USF2, ETS2, SPIB, RXRA, KLF6, SOX11, TFE3, JUN, ERG, SOX2, GTF2I, KLF10, ELF1, JDP2, PAX8, SOX10, HOXA9, EGR3, ZNF395, EGR1, BMAL1, STAT2, KLF9, STAT4, NFYC, RFXANK, HSF4, E2F5, PRDM5, HBP1, IRF7, CREB3L2, SOX9, STAT5B, PEG3, XBP1, PBX2, ESRRG, E2F3, TFEB, FEZF2, SOX3, KLF13, NRF1, ETS1, IRF4, E4F1

Column: Table_1.XLSX-Table_S4-Unnamed_21
Caption: paired analysis of transformed gene counts (Log 2) between untreated and IFN-λ3 treated Mϕs (**Tables S1, S2**)  Click here for additional data file
Genes (88): RELB, STAT4, CREB3, E2F3, BCL3, SREBF1, NFE2L2, JUND, SOX4, VIT, STAT1, NR1H2, E2F2, BAX, TCFL5, KLF6, SRF, IRF9, MYB, CBFB, NFE2, E2F1, MTF1, PBX2, MYBL2, HIF1A, CEBPD, STAT5A, ESRRA, PPARA, TCF4, SPI1, RUNX3, FOXO3, ZEB1, XBP1, ATF4, RELA, IRF3, GFI1, CREB3L2, JUN, ZNF395, IRF7, ZNF217, ATL1, FOXO1, NR2C2, CEBPZ, CKLF, SMAD1, MYEF2, GTF2IRD1, POU2F1, VEZF1, FOS, NFKB2, RARA, IRF5, E4F1, STAT2, USF1, IRF4, HCFC1, RBPJ, E2F8, RFX5, YY1, RORA, IRF1, IRF2, MRTFA, EPAS1, MEF2D, MAX, SMAD2, MLXIPL, ATF5, EGR2, CREM, SMAD3, CUX1, STAT3, GTF2B, ZBTB17, YBX1, FOXM1, RUNX1
